Paper: PMC8416972
Source: Rummagene, which extracts columns of genes from supplementary tables. Genes are given as human symbols even where the study used another organism, and not in the table's order.

Column: main.nxml--Target
Caption: Herein, we will show various forms of therapeutic antibodies along with their clinical uses (**Table 1**)  FDA-approved monoclonal antibodies (mAbs) for cancerCD52PD-L1BCMAVEGF-ACD19, CD3CD30VWFPD-1TNF-αEGFRCD38SLAMF7Nectin-4CD33CD20CD22CTLA-4EpCAMHER2VEGFR2Trop-2
Genes (13): CD22 CD274 CD33 CD38 CD52 CTLA4 EGFR ERBB2 KDR SLAMF7 TNFRSF17 TNFRSF8 VWF
